Paper: PMC11717630
Source: Rummagene, which extracts columns of genes from supplementary tables. Genes are given as human symbols even where the study used another organism, and not in the table's order.

Column: v1.xml-Table_3-Associated_Gene_s
Genes (16): GALT, ASS1, QDPR, IVD, ACAT1, ASL, IDUA, BTD, MLYCD, FAH, ACADM, ACADVL, GAA, MMACHC, PAH, CPT2
